Source: Rummagene, which extracts columns of genes from supplementary tables. Genes are given as human symbols even where the study used another organism, and not in the table's order.

Genes (2302): AIMP2, KDM5C, MAGEE2, TUBE1, TTC27, H3C3, CCDC28B, ARG1, POLE4, FANCB, SMIM10L2B, IL17F, CIMIP2C, PTP4A1, ZNF630, ULBP3, FRMD4A, KHDC1L, CNRIP1, GFPT1, RSU1, HEBP2, NOL10, ANGPTL5, LTBP1, SYNE1, RAI2, GFM1, AKAP14, TAF3, PKIB, ALDH5A1, IL20RA, SFT2D1, H1-4, SIM1, EXOC6B, PACRG, OR2B6, CEP126, RNASE6, CAPN11, EMX1, SLC2A12, ADGB, USP39, SERP1, PNLDC1, QKI, BRS3, SANBR, CCDC167, SF3B6, YIPF6, TTYH3, MID1IP1, NFE2L3, TACR1, UBE2A, ZSCAN26, TTC14, KCNAB1, FRS3, BOLA3, DEMA1, SLC17A3, CFAP206, FHL1, SCGN, PPP4R3B, H4C6, NDUFB5, UST, SMPX, ARHGAP42, EDDM3A, ELOVL2, ARHGAP25, ZDHHC9, MAOA, PDZD11, EIF2AK2, LHCGR, ACAT2, EIF2A, DEFB112, PFKFB3, SH2D1A, ZNF711, CCDC22, FUCA2, AFTPH, BIRC6, CHM, FANCE, H2AC16, ADGRF4, NXF3, C6orf62, PAGE1, GFRAL, YPEL5, MMGT1, GAB3, DOP1A, ZNF157, ARX, AKR1C2, NUP153, MORN2, GJB1, CPSF3, GAGE12F, H2AC12, SPR, ZNF674, PTK7, FTHL17, RNF113A, ITM2A, NFU1, RADIL, MAP3K7, ATP6AP2, ABCC10, PKHD1, ARMCX4, RPGRIP1, SPIN2A, FBXO5, SPAST, H3C1, LYZL2, RAB2B, EMD, ANG, KLHL34, XPO1, OR10G3, EPM2A, TRAF3IP2, PRSS16, BMP6, GLA, ZSCAN9, P2RY13, FBXL4, GMNN, GLYATL3, RREB1, MICAL1, EVA1A, HOXA3, C2orf68, MBNL3, ELOVL5, MAP3K5, TCF23, GRHL1, DIPK2B, SRPK3, NSUN6, DEK, GARS1, SPDYA, ZC3H12D, NOTO, LAMA2, RAET1E, SYTL3, PPIL6, MRPL33, GDI1, REG3A, CLPS, ARHGAP18, TMEM234, MMP20, F13A1, BEND6, OR13H1, ANKRD61, PTCRA, PM20D2, TMEM244, BMP10, FKBP14, SAMD3, TOX4, ASCC3, WAC, CLPSL2, CAMKMT, TRIM54, SATL1, DEFB110, GCLC, GKN1, ADGRF3, ZNRF2, CLRN1, CYP26B1, VWDE, DDX3X, USP45, FAM47B, TBCC, NEBL, CENPQ, ZNF76, TPMT, FAM199X, KCNK12, APOBEC2, SOX3, SPATA16, TMEM17, CAPN13, OFD1, SENP6, PLSCR2, H3C4, SLC35F1, ADCYAP1R1, CLEC4F, FBXO11, SUPT20HL1, FKBP5, TAF1, NUP43, FAM228B, DTNB, LTV1, GATA3, ULBP1, ZNF512, DKC1, FYN, BEND7, ACBD5, ORC3, PTF1A, FAAH2, PIR, PHACTR2, B3GNT2, TSPAN6, G6PD, LDOC1, WDR37, CCDC82, TCP11, CCNQ, HS3ST5, H2AC1, HMGA1, OGT, UNC5CL, HADH, DEF6, SNX13, MTIF2, ARL4A, ZFX, KDM1B, ENPP3, RTL8C, CD8A, SEPHS1, TAF8, RAB40A, FATE1, PHF6, TMEM63B, SMIM29, PHKA2, DAGLB, PLEK, JADE3, MANEA, PLCH1, NCEH1, TREML1, ZNF165, CEP68, SGK1, ATP5F1C, SSX1, MMP13, SERPINA7, ASPRV1, HACD1, PLEKHH2, MAGEB10, RTL5, POLR1A, ZNF853, SPANXC, ZNF322, MXRA5, ZC3H11C, PNMA3, HDX, ZNF184, RBAK-RBAKDN, MARCKS, PTER, ZMYND11, LAMA4, ZCCHC18, REL, SRPX2, SERTM2, KRABD4, MTHFD2, CRISP2, RNASE9, SEC62, MCM10, TEX13C, TSC22D2, CFP, MCF2, RNF103, ARR3, PIN4, MYNN, ARMCX5, DCUN1D5, MAGEA11, HOXA5, DDX53, DAAM2, COL25A1, DNAJC1, MBTPS2, GPR75, IL13RA2, TAAR8, USP51, RNASE8, PPARD, IGF2R, AKR1C8, TRAM2, ANKRD30A, CLVS2, PPP4R3C, SCML4, OST4, PGAM4, H4C4, KLF8, TRDN, BMX, PUS10, GAR1, PAGE3, H4C11, TEX13A, TSPYL6, GPR6, ANKRD66, GNLY, TASL, VEGFD, WDR27, VRK2, GK, PLA2G12A, PGM3, MPHOSPH10, SPIN4, PRICKLE3, GPR34, SNRPG, CNGA2, ID4, GLCCI1, SFXN5, RNF216, WAS, KHDRBS2, FAM47C, GAGE12J, PRPS2, RAC1, AMOT, RPGR, ENKUR, ZRSR2, TCF21, FLNA, SOX4, OR6S1, FRMD1, ZIC3, TBX18, SYNCRIP, RTL9, H4C2, UTRN, MYLIP, WBP1, PLOD2, SRD5A2, BEND3, EIF5A2, DGUOK, RUNX2, SLC30A6, GRM1, CCDC142, PEF1, COL4A6, DOK1, GCNA, IRS4, RBM10, SNX14, GLOD5, NAP1L3, MAT2A, COL12A1, CHD8, EPC1, LHFPL1, MRPL53, PCDH19, RAB39B, H2BC5, IFNGR1, CUL9, HUWE1, CD40LG, VBP1, AIFM1, ETV1, RNASE11, CPVL, MAML2, PPP1CB, NALF2, TIMM8A, TNIK, GALM, LEMD2, HIVEP2, COL9A1, NUDT10, H4C3, BYSL, KHDC1, CD2AP, TENT5A, POPDC3, AP5Z1, CXorf38, EYA4, RBM24, SOS1, SLC17A4, CIB4, MRAP2, MTMR2, PABIR2, TTC31, AKAP12, PFN2, FAM50A, USP6NL, CPB1, H2AC17, EOLA2, FAM3A, UNC93A, CPNE5, CGAS, FGF13, RAP2C, BMP5, DCX, RHOXF1, ALAS2, KCNG3, TMEM106B, ATRX, MRPL2, HIBADH, RADX, RSPO3, DCBLD1, ELOVL4, CEP43, RBM3, AWAT2, XAGE5, GAGE2A, SNX10, ALG13, PRKCI, FILIP1, OTUD6A, ZFP92, TBC1D25, AKR1C4, OARD1, H1-1, NOL7, SLC22A3, RSPH3, M1AP, PGR, NUP62CL, GPR82, GPRASP1, LRFN2, CT47A9, MAN1A1, DNASE1L1, TCEAL3, CT45A6, SMIM10, UBQLN2, CILK1, H2BC3, PHF3, ELF4, SLC35B3, SNX12, TMEM14A, THNSL1, MAGEB18, ZNF362, PDE7B, WASF1, SF3B5, BEND2, RNF182, CAPN14, PPP1R2C, XK, BRPF3, SHPRH, DHTKD1, CD8B, PBOV1, ZKSCAN8, COMMD3, VCX2, SUV39H2, NCOA7, PTX3, SLITRK4, SRPK1, CDC42EP3, MPV17, SMOC2, ARMCX6, ZMYM3, RBMXL3, CNPY3, TFAP2B, TMSB15B, PPIL4, TBC1D32, RPL10, ZKSCAN4, TAF7L, S100G, ATXN1, IQSEC2, GAGE12D, CITED2, TMEM151B, PABPC5, RPL22L1, BEX1, ITGB1BP1, SFTPB, PGK2, CDK16, TMLHE, BEX4, MISO1, SLC1A4, VPS54, PNPLA1, FABP7, ATAD2B, XIAP, ITIH5, NR0B1, USP34, NUS1, MDGA1, SLC35B2, EGFL6, TCEAL7, SSX5, RNASE13, TUBAL3, CBX3, ANKS1A, PFKFB1, IP6K3, RAET1G, ZFAND3, SPANXN4, CXorf51B, ROCK2, HNRNPC, ACTR2, LAMP2, FMR1, TMEM31, CT47A6, ANKRD26, SRF, CLIC5, MRPS18A, MAGEB16, NPNT, ATP6V1C2, COL21A1, SLC18B1, NXT2, REEP1, DQX1, HEY2, TMEM123, RNASE7, MTHFD1L, TMEM212, TDP2, USP11, TAAR5, LRCH2, GAD2, ATL2, ATP11C, CT47A10, C10orf67, PSME4, REPS1, ARHGAP12, ST8SIA6, HNRNPA2B1, PASD1, MDN1, RIOK1, FAM9B, TMEM150A, PGC, VNN1, CT45A5, ABCG5, CALML5, ARL5B, NR2E1, GRIA3, CITED1, CRISP3, VEPH1, CYP2U1, OR10G2, LRRC1, TMEM35A, ZSCAN16, MLIP, ADARB2, MAGEA10, TAF11, SEMA4F, CYP39A1, PCBP1, SPACA1, RMND1, QPCT, DNAJC27, NFKBIE, KIF6, SRPX, MCHR2, RBM23, IAH1, DNMT3A, LMBRD1, TAF1B, RSPH4A, COMMD1, ARMC2, ASB12, TTLL2, SAT1, CLDN2, TBC1D22B, YAP1, TINAG, ARL13A, LRRTM4, CHLSN, RWDD1, H2AC8, PDZD4, CAMK1D, PDSS2, BCLAF3, RBMX2, EVX1, PPP1R17, YIPF3, MOCS1, AR, BCAP31, LRRC73, RTN4, ECHDC1, AHI1, MYB, SAGE1, CAD, SLC30A3, MRPS10, CP, P2RY4, CD207, MRC1, SLC4A1AP, KIF25, SLC3A1, GPR171, CRIPTO3, TEX11, CXorf66, KDM3A, TOGARAM2, MYO6, DLG3, RNASE3, RPS6KA2, LBX2, CHMP3, MLLT10, ITSN2, SPOCD1, ENOX2, WIPI2, C2orf42, MPP7, PFKP, BABAM2, MMP8, SMIM8, HADHB, MSN, CCNY, CNR1, RAB23, MOGS, CTAG2, H2AC4, ZFAND2A, PFN4, DGKB, RARS2, ZBTB24, VSIG4, NDP, LRP10, PAGE5, GYG2, RTL8B, MAP7D3, FANCL, TSLIG3A, FNDC4, VTA1, TMEM214, SLC7A14, GPR143, MAGEB5, DSP, AADAC, TNRC18, AWAT1, ACTRT3, GOPC, DIAPH2, ITPRID1, MAOB, USP9X, TNFAIP3, GPATCH11, ATG5, P2RY10, H2BC7, MAGEA4, TMEM184A, PRKX, ZSCAN31, MTPAP, STAMBP, RTKN, STS, SSR4, VIP, H4C9, TRDMT1, DRP2, ZNF81, AKR1C3, STEEP1, RPP38, TM4SF1, H4C1, IGSF10, MAGED4B, TREML4, PPEF1, HBS1L, MMP14, ST3GAL5, PRKD3, CALML3, APLN, MAGEC3, TM4SF4, IL22RA2, MMUT, COX7A2, SKIDA1, CHRDL1, TMEM164, STON1-GTF2A1L, ZFP36L2, FIGLA, CLCN4, PRKN, UBR2, ARMCX5-GPRASP2, C6orf132, ZNF639, STRN, DCAF12L2, FAM47A, EBLN1, IQCE, SLC22A16, VEGFA, BLTP3A, NKAP, RAET1L, IMPG1, ANXA4, EFNB1, GALNT14, KIAA1217, COXFA4, DCAF8L1, SH3KBP1, KCNF1, SRSF3, RNF128, HPCAL1, CDC40, NHLRC1, CHN2, RTL4, AMMECR1, ANKRD16, SMYD5, RNASE4, ACTL6A, SLC16A2, H2AC14, POLH, NBPF20, TAAR6, APLF, ADTRP, FXR1, RPA4, GIMD1, PLAGL1, ASB11, H1-6, ZNF280C, GPR31, BTN2A2, KIF5B, SNX17, RAB9A, MAP7, MRPL52, GPC3, H3C6, FAM156B, C6orf120, MAGEE1, ATRAID, MEMO1, ATP2B3, TMEM253, MFSD1, LYRM2, PEX13, SCML1, COX7A2L, ME1, RTN4IP1, VMA21, KPNA6, CIMIP6, PRRG1, ABCD1, SYCP2L, TEX261, SDHAF4, CUBN, FRMD7, BCL11A, TAAR1, PPM1G, SMIM13, OR5AU1, EGF, ATOH8, TKTL1, DCPH1, EHD3, DYSF, MAFK, SLC9A6, GET4, CNTN5, MMP3, TSR2, RASGRP3, CCN6, H2BC15, RANBP9, ARSL, YWHAQ, C1D, SPIN2B, PCMT1, PRPF18, FHL5, RAB41, UCN, PDK3, OR4E2, HLA-DRB5, RPS6KA6, HCFC1, SULT6B1, MECP2, MAK, GABRA3, PHF8, CCDC170, IFT172, SYTL4, LEF1, FGD2, H4C12, OSTM1, TAB2, MTRF1L, POU5F1B, IL2RG, BICRAL, SEC24B, RWDD2A, CDC50A, HOXA10-HOXA9, NDUFA1, C1GALT1C1L, PLSCR5, MAGEB6, HOXA11, NAA10, STAG2, SLC60A2, TPPP2, TSPAN7, KCNE5, L3MBTL3, PIM1, NEXMIF, AKR1E2, ECT2, CLDN20, RBAK, MIOS, MFSD2B, CXCR3, DGKK, EIF1AX, POM121L2, KIF4A, SOBP, IDI2, SESN1, LCLAT1, CCR6, EIF2AK3, TGIF2LX, FAM9A, MRPL14, RRM2, SOD2, MAGEH1, MRS2, SYTL5, SPATA31H1, PDE10A, TCEAL9, GJA1, MED12L, DCAF8L2, CDK19, HNRNPLL, EFHC1, ABI1, ADGRB3, HOXA9, KDM6A, PLP2, KCNK17, CA5B, IL2RA, SLC33A1, NUDT5, NMBR, TIA1, PAGE2B, KIAA1210, MRPL35, TLX2, THADA, NLRC4, MCUB, PRRG3, GAGE13, H2BC9, FAM133A, CELF2, ZNF182, COL10A1, PRR30, LRRC31, H2BC13, SLC22A2, ECT2L, JAZF1, MME, ABRACL, ALK, CLHC1, TCEAL5, DPY30, L1CAM, FAM9C, SNRPC, ERAS, SMPD2, DYNLT3, RAB44, P2RY14, MSL3, H1-3, FBXL18, TRMT2B, PRKCQ, GPER1, PLG, ADAM30, ARMCX2, TAGAP, PLXDC2, BIRC3, AKAP7, FAM171A1, PROKR1, CARMIL1, WDPCP, COX19, LPAR4, H3C10, NKAIN2, MAP3K15, ECHDC3, MAGT1, FAM184A, CALM2, ANOS1, AKR1C1, RGS17, CAP2, RCAN2, PEX6, MAPK13, H2BW1, RPS27A, PAGE2, ODAD2, ZBTB2, ZC3H12B, FAXC, APEX2, EIF2S3, LATS1, ELOVL6, SMARCA1, EDN1, PTCHD4, PHF14, RSPH9, SIRT5, EPB41L2, CMTR1, EYS, MAS1, GEMIN8, MCM3, MED23, HCRTR2, SLC22A1, AMELX, MXD1, BGN, H2BC11, MRPL47, GLRA2, NBDY, LPA, GAGE1, RAB40AL, TCEAL4, NRP1, FIG4, ARHGEF6, C6orf58, ADGRG6, BTN3A2, MAGEC2, TET3, NCR2, SYAP1, KLHL13, BCOR, KLHL4, MOSPD1, MEOX2, HDDC2, HMGN5, IYD, COL19A1, AGBL5, TBC1D7, NOX3, KIAA0408, PDHA1, RBM17, EMILIN1, DNAAF10, RFPL4B, ZIC4, AIG1, APOOL, ZNF318, POF1B, SUV39H1, TMEM200A, PRSS35, CCND3, NT5E, KIF13A, PITRM1, C1QL3, MTCH1, TBP, HOXA1, TENT5D, OSTC, IKBKG, IQCJ-SCHIP1, POPDC1, AFF2, KIN, FAM107B, TCEAL8, ADGRB2, GTF3C2, E2F3, SLC7A3, TSPO2, PRR18, MBOAT1, IL1RAPL1, TXLNG, TSPYL4, PPP3R1, BAK1, VIT, H4C8, TMEM236, TIMCC, OSR1, DCDC2, EEF1E1, PITX2, SLC17A1, FAM229B, C6orf118, SLC39A2, RPS6KA3, HAUS7, ZSCAN23, UFL1, GRID2IP, BCLAF1, ZDHHC15, NT5DC1, TFEB, TREM1, RNF217, SAYSD1, PWWP3B, SEPTIN6, XPO5, SLC16A10, ACYP2, CCT4, CCDC39, PCARE, GPC4, C1GALT1, EML4, SMIM10L2A, CAPG, ZNF12, RP2, RAB1A, DCTN1, POU3F2, VNN2, PRADC1, STMND1, PIGA, SNX3, TBCK, AVPR2, NOTCH2NLA, SSX7, PEX7, HDAC8, NDUFAF4, EIF3B, TMSB15A, MTA3, GPR146, UCMA, BRCC3, SMC1A, AGTR1, BRWD3, EPCAM, GGCT, ITGB1, ASB3, LGSN, KIF3C, MEIS1, SLC10A3, HPS3, MAGEB3, SUPT16H, RSPH10B2, TRPC5OS, TRMT11, FABP1, AIMP1, PPP2R5D, RIPPLY1, AMER1, ARHGEF9, NRSN1, LCA5, MMP27, XPNPEP2, CALHM6, H3C12, RPS10, DYNC2LI1, SLC7A7, ARSD, NFYA, POLR1C, SRSF7, SLC5A6, GCFC2, RLIM, OPN1LW, LXN, ZNF391, HS6ST2, ACTG2, LRRC34, SHROOM4, SUCNR1, SSX3, STK38, ODC1, LIN28B, LRPPRC, SPDEF, HPRT1, MSH6, PAPSS1, BMP15, SLC26A8, SLC9A7, FOXP3, METTL3, MTM1, CHIC1, PLN, SLC35F6, VGLL1, ELFN1, SCIN, ARSF, DKK2, LFNG, RENBP, LYZL1, RRAGD, OLAH, MRM2, CAGE1, APBB1IP, GSTA4, GTF3C6, GPR101, KCMF1, ADGRF1, A3GALT2, ITIH2, GSTCD, SEC63, CYP1B1, ELMOD3, RNF103-CHMP3, GABRR2, OPN1MW, NAGK, UBE3D, VCF2, CCDC121, MAP3K8, NOTCH2, MKX, PRICKLE4, AUP1, IL17A, TAFAZZIN, SLC25A14, ABHD4, MOB1A, OCRL, MPC1, OR2A4, SLC38A5, TXLNA, SERTAD2, RPIA, EFEMP1, RRH, NUDT3, MAGEC1, HOXA13, PGK1, CEBPZ, KCNQ5, PPP1R14C, MPC1L, USP13, CYP2W1, CDC123, ZNF75D, CLIC2, RTL8A, MRPL19, IDS, HTR1E, CEP162, ZC4H2, FOXO3, CEP57, GSTA3, HLTF, DLK2, PDIA6, ARHGAP6, RNF13, TMSB10, FOXN2, AK9, CUL4B, CHAC2, COL28A1, SSR1, DRC5, TAF9B, BMI1, WDR44, DSE, ACE2, CT45A1, DDX43, MAGED2, LUZP4, SLC6A14, RNF181, PLS3, TXLNB, MDH1, NEDD9, MCEE, EOLA1, TFB1M, DNAH8, ALMS1, ALDH8A1, UPRT, NHSL1, KLHL32, SHROOM2, IL1RAPL2, WDR43, OOEP, CUL7, ADAT2, FAM120C, RBM41, BNIP5, HTR2C, CCN2, TFAP2D, GRIK2, BTBD9, EDA, WWC3, WTAP, OLIG3, KATNA1, MFN1, ARSH, ERLEC1, SKAP2, USP42, TLR7, RHAG, GUCA1B, SLC29A1, NDRG2, ZXDB, RNF8, TMEM39B, F8, HTATSF1, STX11, OTUD1, CDNF, PPP1R21, HOXA4, AAK1, C2orf81, FTSJ1, CCDC7, FAM161A, ATP6AP1, MED12, AFDN, RAB33A, C6orf163, SH2D6, ZDHHC4, VAX2, PEX3, TMEM14B, PPM1B, WIPF3, KHK, SELENOI, DNAAF6, NCOA1, GABRQ, CLPSL1, ATP7A, PJA1, PCYOX1, RIPPLY2, PLA2G7, ABHD1, XAGE3, WDR54, EZR, NEUROD6, PREPL, SCAF8, GTPBP4, ATXN3L, HTR1B, NHSL2, KLHDC3, FBXO30, CRISP1, EIF3I, TRIM38, THBS2, RBMX, USP49, MSH2, SLC29A4, ACOT9, ETAA1, GPR160, ZCCHC12, CENPW, EIF2B4, MAP4K3, DNPH1, GRM4, MEA1, RAB11FIP5, PLEKHA8, AGPAT4, RAP2B, ZNF449, KDELR2, SPIN3, UCN3, MID2, CXorf58, ESX1, KCNK5, TRAPPC2, TSPYL1, H2BC17, DOCK11, PCSK1N, USP26, NYX, STAM, CUL2, NONO, UGP2, CLDN34, HSF2, MAP3K4, CXorf65, FSCN1, SFMBT2, LAGE3, DCAF12L1, NMT2, FKBP1B, PLAC1, C6orf89, DIP2C, PDCD2, VGLL2, DRC1, DDO, KRCC1, INTS1, LARP4B, RPS10-NUDT3, RNASE12, P2RY1, CENPI, MINDY4, SLC6A8, HOXA2, CXorf51A, BAMBI, MASTL, SPTBN1, GPR173, THNSL2, GRPR, PARD3, GCM2, GTPBP2, FUT9, FOXI3, SUN1, STRIT1, SGMS2, DHX57, VCX, SLC25A27, MMP7, ADGRF5, H1-2, DNAH6, MCM9, ZEB1, CDKL4, DYNC2H1, GJB7, FMR1NB, SMPDL3A, PI16, ARMCX1, RAB10, NAP1L2, MAGEA1, ZNF292, PSMD10, PRR15, PABIR3, ARMC12, MRPL18, TENM1, ASB13, SPACA5, ATG4A, TJAP1, SLC17A2, SLC25A5, OPTN, NRK, UXT, HECA, TMEM217, HMGB3, GCM1, ZNF638, CDX4, ROS1, LRRIQ4, CEP57L1, CDKL5, SEC61A2, CASK, CENPA, MSRB2, H3C11, IQCJ, MMP12, IGBP1, MAGED1, COQ3, LRIT3, FUNDC2, SASH1, ELK1, SYP, SLITRK2, FRK, CLTRN, ZBTB33, SLC35D3, POMC, FAM135A, AKAP4, PCDH11X, H2BC8, CDKAL1, PCGF1, ARHGAP21, SUPT7L, PHF10, COMMD2, REG4, MED20, PREP, UBL4A, SLC66A3, LRP11, MCUR1, BTK, RUMY2, CRIP3, MAGEB17, NRBP1, MBOAT2, SLC17A5, TFAP2A, TXNDC5, SNAP91, CNKSR2, TEX13B, ADAP1, PGRMC1, SH3BGRL, GGCX, TIMP1, OTC, XKRX, MTMR1, FAM228A, CCNB3, RNASE1, DACH2, BTN3A1, RBKS, EHBP1, FAM76B, GINM1, TMEM170B, SIAH2, AGTR2, NHS, LRRTM1, STARD8, PLEKHG1, CCDC88A, ERVFRD-1, CCDC28A, TBPL1, NUDT11, TULP1, H2AP, CYSLTR1, PCYT1B, EDDM3B, MTRES1, ETDB, TMEM47, EDA2R, GDI2, IPCEF1, CPXCR1, TRMT61B, HOXA6, CT45A2, CYLC1, PAQR8, RPL34, PREB, H4C7, ITIH6, SPATS1, MMS22L, COL4A5, GABRE, KLF11, PPP1R3F, MBNL1, VCX3B, IGSF1, CIMIP5, ZNF513, SUPT3H, TNFSF10, TRABD2A, PBDC1, ENPEP, WDCP, OCM, PSMB1, DACT2, HSPA14, PLSCR1, SUMO4, CSTF2, KIAA1586, MPP1, PLXNA3, HOXA10, RRAGB, PTRHD1, ARAF, PEX39, PIP4K2A, H2AC15, CFAP300, ZNF275, PLSCR4, CFI, OPRM1, CD164, FUNDC1, TAX1BP1, PGBD1, ERCC6L, PHYH, ZNF451, GPRC6A, RSPH10B, SNRNP27, HDGFL1, ACOT13, ADCY3, PACSIN1, VIM, UBA1, UTP14A, CASP6, ZIC1, PAPOLB, SALL2, HFE, CCT7, CAPN6, BIRC2, HDAC6, KCNK16, TLR8, ANKRD53, AGMO, KLF6, METTL24, GHRHR, ASF1A, FBXO48, FBXO9, RNF144B, C6orf141, PNISR, STON1, ATP6V1B1, OPN5, AP1S2, GATA1, UPF2, ACBD7, CTPS2, MTFR2, ARHGEF33, ZKSCAN3, SLC25A53, ITPR3, ZNF33B, INTS6L, WDR13, EFHC2, HTRA2, TBL1X, AKIRIN2, TIPARP, SPANXN2, FRMPD4, SACK1B, GJD4, CLIP4, PRPH2, HSP90AB1, PUDP, REV3L, DNAJC5G, HK2, DEFB114, LBH, NLGN4X, CDKN1A, AQP1, SYN1, PNRC1, PNPLA4, OXER1, MTO1, MYCT1, SLC2A2, HACE1, GFOD1, GSPT2, PRDM1, REM2, GTF2A1L, GSTA5, PRL, CREB5, PRTFDC1, METTL17, STPG4, RAB18, AFG1L, ARMC3, DPPA5, KCNK3, QRSL1, OTX1, HMGN3, HDAC2, SPANXN1, EML6, SMS, H2BC6, RPL7L1, ARHGAP4, FAM8A1, PTP4A2, MORC4, GPR158, ARHGEF40, TASOR2, RIPOR2, MAGEB2, STXBP5, ASB9, MAD1L1, PMS2, MTURN, ACTB, PLB1, WWTR1, HEPH, KHDRBS1, H2BC14, RARRES1, MTMR8, H2BW2, SERINC1, GMPR, KIDINS220, JRKL, RPL36A, BRAT1, CGA, RBBP7, SLC22A7, BTN3A3, CT47A7, PXT1, FGD1, DCLRE1C, DTNBP1, SRSF12, TTK, THOC2, HINT3, IL15RA, LANCL3, BEX2, PNO1, CTNNA2, SCRN1, PNCK, SKIL, RNASE2, KCTD20, INMT, CTAGE9, IQCC, HNRNPH2, FBH1, PERP, ESR1, ENPP1, CCZ1B, TPD52L1, SLC25A43, CPA3, ABCB7, SUCLG1, GPR174, TRIL, PHIP, CYBB, POU3F4, SLC35A1, CFAP36, FNDC1, NDUFB11, MAP7D2, HIVEP1, SAMD5, REG3G, ADD2, MAGEB4, DAD1, SPMIP9, ZSCAN12, ANK2, NOX1, SVIL, PHACTR1, MEIG1, CBLL2, PNPT1, SLC4A5, STK26, ARFGEF3, KLHL31, FOXR2, KIAA0319, TGFA, PLP1, SMLR1, OR2B2, GPR87, REG1A, MINDY3, MEP1A, SLC39A12, REG1B, SOWAHD, LEKR1, CYS1, MOXD1, GSTA1, MMD2, PRPS1, DPYSL5, HOXA7, ETV7, RFX6, AARS2, ERICH6, IRAK1BP1, LHFPL5, SSR3, CCNL1, GNB4, TRPC6, RPL36A-HNRNPH2, DCDC2B, LGALSL, CRHR2, SPRED2, TP53I3, PEX5L, ZNF25, GNL3L, TTBK1, RPA3, HCRTR1, CD83, FEZ2, EFR3B, NOD1, TMEM185A, ACSL4, RMDN2, ZUP1, H4C5, SCUBE3, ZCCHC13, BEX3, POLA1, ITGA8, CLDN11, CRYBG1, CACNB2, ZNF33A, H2AC11, ADAM17, RRP36, GLO1, PPIL1, FAM162B, XDH, EPHA7, ZMAT1, HMGCLL1, OTOF, KRTCAP3, RMND5A, COL16A1, PTCHD1, DST, OPHN1, TCEANC, LAS1L, CALHM5, GEMIN6, MAD2L1BP, VSIG1, TNMD, MTCL3, ZXDA, TRAPPC3L, TCEAL1, SPANXN3, H2BC1, PLXNB3, ANKUB1, ANKRD6, ICA1, RGN, KLHL15, CHST7, ANTXR1, PHC3, ARHGAP36, RAB32, GPN1, OXA1L, CCZ1, PLD1, RSRC1, GPLD1, UBXN2A, INTS12, SNX8, VAMP5, GPR149, TAAR2, TBXT, EIF2AK1, NXPH1, DMD, PTCD3, PAGE4, RNGTT, SCML2, PELI1, F9, TDRD6, CGREF1, GNMT, ULBP2, NDUFAF7, TREM2, LOXL3, RAB9B, CYTH3, GLP1R, TMSB4X, NKAPL, H1-5, IMMT, GPR50, HEATR5B, NET1, MICALL2, KPNA5, GHSR, CEBPZOS, FOSL2, YIPF4, TRPC5, THSD7A, ATP1B4, RNF146, CT55, TREML2, BCORL1, CREM, SHOX2, BLOC1S5, ILRUN, ZNF248, JARID2, CCDC3, TMEM187, INO80B, MAMLD1, IL13RA1, KLC4, RPS12, SPAG6, H2AC7, SNRNP48, TRO, CCDC160, CDC5L, TCP1, PDE4DIP, BCKDHB, REPS2, MCTS1, CD109, PRDM13, TMEM255A, CT83, H3C7, FBXO41, GMCL1, PSMG3, MMP10, CHST12, MYC, GPM6B, BACH2, WNK3, TOMM6, ZNF219, H2BC12, GPR63, P2RY12, EGR4, IRAK1, ZC2HC1B, MLN, DNAJC19, ZNF37A, TEX28, CD99L2, ACTRT1, ABCG8, GABRR1, PRDX4, GYG1, MAPRE3, STX7, MED14, RPS4X, COX7B, CCNC, RPL10A, VAMP8, MOSPD2, CNKSR3, JCAD, RS1, HAAO, AMD1, GAREM2, HADHA, MAGEB1, IDI1, ZNF438, MID1, FOXP4, ADGRG2, TIAM2, ADGRG4, GCKR, CENPO, GSTA2, LONRF3, PAK3, APOO, RIMS1, UBE2J1, MYO3A, TAB3, GKN2, GUCA1A, H3C2, PRIM2, COMMD3-BMI1, GPR119, CFAP47, IDH3G, PAPOLG, ENPP5, CEP85L, ZNF41, DGAT2L6, ASAP2, UQCC2, TNFRSF21, CCDC178, FNDC3B, MORF4L2, SAMD7, TEAD3, RNASET2, GMPS, SASH3, GPRASP3, YME1L1, UMAD1, PAIP2B, NUDT1, MLF1, CCDC85A, SELENOT, LOC100533997, ASXL2, SMIM9, MAPK14, PDSS1, SH3BGRL2, RPF2, TBC1D8B, CYB5R4, GPRASP2, UPF3B, INTS15, TRERF1, ENPP4, GUCY2F, SMYD1, GDPD2, PHKA1, MAGEA8, CACNA1F, KHDC3L, MDFI, NLGN3, TFDP3, RPL39, CT45A3, CLCN5, MMP1, TM4SF18, PROSER2, TSC22D3, CALHM4, PHEX, PRR32, BAG2
Column: 13073_2025_1576_MOESM4_ESM.xlsx-Signif_genes_vs_ERpHER2n-Basal-genes_LumA_gain

Paper: PMC12667147 (part 3 of 6)
